Gene lists read by software from the paper's tables and supplementary files (Rummagene). Names were converted to human gene symbols, whatever the organism studied; row order is not kept.

Genes (35): MYC SOX2 SALL4 ZFX TCF3 JARID2 DPPA4 WDR5 FGF4 TERT KDM4C SMARCC1 NANOG FBXO15 POU5F1 CTNNB1 ZFP42 ESRRB TBX3 NACC1 CRIPTO SMAD1 KLF4 LIN28A SETDB1 LIF ZFP57 BMP4 PRMT6 STAT3 NR5A2 TCL1A MBD3 SOCS3 REST
Column: pone.0268626.s013.tsv--Gene_Name_human_genenames_org
Caption: curated putative stemness genes, which were not picked by our analysis (n = 19) (**S2 File**)  Table of literature sources of manually curated stemness markers.(TSV)  Click here for additional data file

Paper: PMC9119523
